Paper: PMC11806866
Source: Rummagene, which extracts columns of genes from supplementary tables. Genes are given as human symbols even where the study used another organism, and not in the table's order.

Column: 13024_2025_806_MOESM2_ESM.xlsx-C9orf72_PLS1-genes
Genes (182): ACOT8, ADRB2, ALKAL2, AP2B1, AP3S1, ASCL2, ATOH7, ATOX1, ATP2B4, B9D1, C11orf97, C1QL1, C1QL3, C1orf50, CACNA1H, CCBE1, CEBPA, CENPVL3, CENPW, CETN2, CFAP119, CFAP90, CFD, CHCHD6, CHMP1A, CLXN, CMAS, CNN3, CNTN1, CPAMD8, CPNE7, CREM, CTXN1, CYB5R1, DDA1, DNAH5, DOK6, DPYSL3, DTNBP1, DYDC2, EMG1, FABP7, FAM120AOS, FAM171B, FBXO2, FKBP1A, FKBP1B, GABRA3, GABRA5, GABRB1, GARIN1B, GDA, GLRA2, GMFB, GMFG, GNG2, GRIN3A, GSKIP, GTF2H5, GUK1, H2BC12, HACD4, HBQ1, HSBP1, IFI27L2, IFT22, IL33, KCNG1, KIF21B, KIF2A, KLHDC8B, KLK10, KLK7, LARGE1, LDAF1, LDHD, LMO3, LRRC3B, LSM4, LUZP2, LY6H, MANEAL, MAPK3, MCUB, MCUR1, ME1, MEIS3, MGST1, MMD, MOB1B, NDUFAF8, NKAIN2, NKAIN3, NKAIN4, NOPCHAP1, NSFL1C, NTSR1, NUDT11, OST4, PAX6, PCBD1, PCDH17, PCED1B, PDGFRA, PEA15, PID1, PKIA, PLAAT1, PLAC9, PLCB2, PLPPR2, PLPPR3, POLE4, POLR2L, PPM1M, PPP4R4, PRKCD, PRR5, PRSS35, PTGER3, PTGER4, PTPRA, PYCR3, RAB27B, RAP2B, RBM8A, RER1, RIIAD1, RILPL2, RIOX2, RIPOR2, RNASEH2C, RNF181, ROBO1, RRP7A, SCPEP1, SH3BGRL3, SH3RF1, SLA, SLIT1, SLX9, SMAD2, SMARCD3, SMIM10L2A, SMIM29, SNX7, SSTR1, STUM, SULF2, SUMF1, SYT17, TAF10, TBCA, TCEA3, TFPT, TG, TIMM10, TIMM8B, TKFC, TMEFF2, TMEM158, TMEM176A, TMEM176B, TMEM200A, TMEM208, TMEM256, TMEM263, TMSB10, TRAPPC2L, TUBB2A, TUBB6, TUBB8B, TXNL4A, UBA52, UHMK1, UQCC2, VAV1, WDR86, WNT10B, ZNF226, ZNF706, ZNRD2

Column: 13024_2025_806_MOESM2_ESM.xlsx-C9orf72_PLS1--genes
Genes (161): ABCC8, AGO1, AMMECR1, ANK1, ANKH, ANKS6, ARID2, ASB13, ATOSA, ATP2B2, ATP2B3, ATP4A, ATP8B2, BAK1, BICRAL, BRSK2, C19orf25, CACNB4, CADPS2, CCDC177, CCDC57, CCNB1IP1, CDADC1, CDH7, CEACAM19, CEP95, CHRD, CKMT1B, CLGN, CNOT6L, CNST, COL5A1, CREBRF, CREBZF, CUX1, DCBLD2, DENND1B, DIS3, DIS3L2, DMKN, DND1, EIF2A, EPB41, ERP44, ESRRG, FASTKD1, FBN1, FBXO32, FBXO9, FMN2, FNDC5, GARIN5A, GGA2, GIGYF1, GLCCI1, GLIS1, GPATCH8, GPCPD1, GTF3C3, GUCA2B, H1-3, HPS1, HS3ST1, IDS, IFFO1, IFNLR1, IGFALS, IGLL1, JDP2, JMJD1C, KCNAB3, KCNC3, KLF9, L2HGDH, LAG3, LIN9, LPCAT4, LRCH1, LRPAP1, LRRC4, LRRC49, LYSMD4, LZTS3, MAP3K6, MC1R, MCTS1, MKNK2, MROH8, MTCL1, MTPAP, MTUS2, NCOA3, NEIL1, NKX6-3, NOXO1, NR2C1, NR3C1, NT5M, OSBP2, OSBPL6, OVGP1, PIAS2, PIM1, PLEKHH3, POU2F2, POU6F1, PPIG, PRIM1, PTGR3, RBM14, RMND5A, RORA, RPGR, RPS6KA3, SCN1B, SEC31B, SECISBP2, SEMA7A, SETBP1, SETDB1, SGIP1, SLC16A7, SLC25A37, SLC39A13, SPAG4, SSH3, ST3GAL6, STARD5, SUGP2, SYCP2, SYNE4, SYT12, SZT2, TAF1C, TAS2R14, THAP10, TLE2, TMEM132E, TMEM145, TMEM86B, TNFRSF25, TRANK1, TRPC3, TTC39B, TUBD1, UBAP1L, UBE2QL1, UCP3, UPP1, URM1, WDR90, XKR6, ZBED5, ZBTB21, ZIM2, ZNF250, ZNF268, ZNF333, ZNF398, ZNF519, ZNF718

Column: 13024_2025_806_MOESM2_ESM.xlsx-GRN_PLS1-genes
Genes (124): ADCYAP1R1, ADIRF, AK4, AKR7L, ALDH9A1, ALKAL2, ARHGAP18, ARHGAP6, C10orf105, C12orf75, C6orf118, CADM1, CCDC85C, CCDC90B, CD24, CENPVL3, CFD, CFLAR, CHRNA3, COCH, CPNE3, DAPL1, DDAH2, DERL1, DIRAS3, DNAH12, DNAJA4, DNAJC12, EDNRB, ERBB2, FABP7, FAM117A, FAM181A, FBLN2, FERMT2, FKBP14, FNBP1L, FOLR1, GLRA2, GLUD1, GLUD2, GNG10, GNG2, GNG4, GPC4, GPD2, GRIA1, HES5, HEYL, HGH1, IFI27L2, IL13RA2, INSYN2A, INTU, KCTD4, KLHL1, LOXL1, LRCH2, LRRC36, LRRC56, LUZP2, LYPD1, LYPLAL1, MACROD2, MAPK1, MAPK8IP1, MMD, MOB3A, NCAM1, NIBAN2, NKAIN4, NR2F2, NTSR2, NUPR1, OST4, OXTR, PALMD, PCDH15, PCOLCE2, PDIA3, PDLIM5, PDYN, PEA15, PEG10, PGAP1, PINLYP, PLXDC2, PON3, PPM1N, PRKG1, PRSS35, PTPRA, PTPRR, RHOC, RIPOR2, RNASEH2A, RPN2, RYR1, RYR3, S100A10, SCN9A, SEMA4A, SFMBT2, SLA, SLC2A10, SLC30A10, SLC4A3, SLIT3, SMARCD3, TIMP1, TIMP2, TINCR, TKFC, TMEM100, TMEM200A, TSPAN18, UCHL3, WDR1, WNT7B, WWC1, ZC3HAV1, ZCCHC12, ZCCHC18, ZNF883

Column: 13024_2025_806_MOESM2_ESM.xlsx-GRN_PLS1--genes
Genes (351): ABLIM2, ABTB1, ACSL3, ACTR1B, ADAM22, ADAM23, ADPRHL1, AFAP1L1, AFTPH, ALDH1A3, AMER1, ANKH, ANKRD24, ANKRD34C, ANO5, APOL2, ARC, ARHGAP26, ARHGAP9, ARHGEF17, ARL5B, ARMC8, ASB13, ASGR1, ASPNAT, ATF4, ATP1A1, ATP4A, ATRNL1, AVPI1, BAG5, BCL2L2, BHLHE40, BICDL2, BTBD8, C1RL, C3orf18, CABP1, CACNA2D2, CACNG2, CAMKK2, CAMTA1, CCDC39, CCNI, CD99L2, CDCA5, CDKL1, CDS1, CELF2, CHAF1A, CHGA, CHML, CHN1, CHRNA2, CIT, CITED2, CORO2A, CORO6, CTIF, CYP2E1, CYRIB, DCLRE1A, DEPDC5, DEXI, DHX35, DIRAS1, DMKN, DPP8, EFNA5, EHD2, EIF4E1B, EIF4E2, EIF5, EIF5A2, ELAVL4, ELMO3, EPHB6, EPHX4, EPN3, ETV6, FAM131B, FAM162B, FAM217B, FAM78A, FAM78B, FASTKD5, FBLN7, FBXO32, FBXO33, FES, FGF9, FHL2, FMN1, FNDC4, GABRA1, GABRA4, GABRD, GABRG2, GFRA2, GK, GLCCI1, GLIPR1, GLS2, GNAS, GON4L, GOPC, GPAT3, GPCPD1, GPR158, GPR161, GRIN2A, GSTT1, HACL1, HAGHL, HAPLN4, HCN1, HECA, HECW1, HEXIM1, HIVEP2, HNRNPUL2, HR, HS6ST1, HTR1F, IDS, IER5, IER5L, IFFO1, IGFBP2, ILRUN, INA, IPCEF1, IRS1, ITPK1, ITPR1, JDP2, KALRN, KCNA2, KCNB1, KCNC1, KCNC3, KCNJ11, KCNQ5, KCNS1, KCNS2, KCTD9, KITLG, KLF12, KLF9, KYAT1, LAMB3, LAPTM4B, LRCH1, LRPAP1, LTB, LUZP1, LY6D, LYNX1, LYPD5, MAFB, MAP3K13, MAPK10, MAPK13, MARF1, MAST4, MAT2B, MCOLN1, METTL21A, MICU3, MKX, MOB2, MPP1, MTCL1, MYADML2, MYH7B, MYO15A, NAGPA, NAP1L1, NAP1L2, NAPEPLD, NCEH1, NCKIPSD, NEFH, NFIC, NGEF, NIPAL2, NLN, NOS2, NOVA1, NR3C1, NR3C2, NREP, NRN1, NT5M, NTN4, NUAK1, NUDT22, OGDHL, ONECUT2, OPN3, OR2L13, OSBPL1A, OSTF1, P2RX6, PAG1, PCGF1, PCNX2, PCSK1, PDE10A, PDP1, PDS5B, PELI3, PIK3R1, PKDCC, PKNOX2, PLCB1, PLEKHA1, PLEKHA6, PLPP7, PLXDC1, PNKD, PNLDC1, POU6F1, POU6F2, PPARGC1A, PPM1A, PPM1L, PPP1CB, PPP3CA, PRAG1, PRC1, PREP, PRMT7, PRRT3, PRSS16, PTGR3, PVALB, RAB37, RABEPK, RABGEF1, RAD54B, RARB, RASGRP2, RBFOX1, RBFOX3, RELL2, RET, RFPL2, RFPL3, RGS6, RHBDL3, RILP, RIMS3, RNF220, RPH3A, RPS6KA3, RPS6KB1, RTKN2, SAT2, SBNO1, SCN1A, SCN1B, SCN8A, SCRT1, SEMA7A, SERTAD4, SGIP1, SHD, SHLD1, SHROOM2, SIPA1L2, SKIDA1, SLC12A5, SLC16A7, SLC20A1, SLC24A2, SLC25A12, SLC25A32, SLC35C1, SLC39A13, SLC39A14, SLC45A4, SLCO4A1, SMC1A, SNAP25, SOHLH1, SORL1, SOWAHB, SPAG4, SPTSSB, SRA1, SRPK1, SRXN1, SSX2IP, ST3GAL3, ST8SIA1, ST8SIA5, STAC2, STAMBPL1, STARD5, STAT4, STAU2, STEAP2, STPG1, STRBP, STRN, STX19, STXBP5L, SUSD5, SYT12, TBC1D4, TCF7L2, TESPA1, TEX29, TFAM, THAP10, THEM6, TIAM2, TICAM1, TIGD3, TMEM223, TMEM268, TMEM38A, TMEM81, TMEM86B, TNNC2, TOMM40L, TOX2, TPBG, TRPM2, TUBGCP4, UBE2D4, UBE2QL1, UBXN10, USP31, VSNL1, WDR33, WFDC2, XKR6, YOD1, ZBBX, ZBTB16, ZBTB21, ZDHHC21, ZFHX2, ZMAT4, ZNF148, ZNF25, ZNF284, ZNF365, ZYX

Column: 13024_2025_806_MOESM2_ESM.xlsx-MAPT_PLS1-genes
Genes (287): ABCC5, ABTB3, ACTR5, ADD2, AGO4, AHI1, AMT, ARHGAP29, ARID1B, ARK2C, ARL5A, ARMCX4, ATAD5, ATP4A, ATXN7, BACH2, BAHCC1, BCL11A, BHLHE22, BICRAL, BRICD5, BSDC1, CACNA1A, CACNA1C, CALML4, CAPN7, CATSPERQ, CCDC120, CCDC177, CCNG2, CDIN1, CELF1, CELSR3, CENPC, CEP112, CEP57, CEP95, CFAP69, CFAP91, CHRNA2, CNKSR2, CNOT6L, CNTNAP5, COG3, COL5A1, CRIP3, CTNNB1, DBP, DCBLD1, DCTN4, DDX19B, DIS3, DLG5, DMKN, DNAAF2, DPM3, DPY19L2, DUSP4, ELL, EML5, EMSY, ENKD1, EPB41L5, ETV6, FAAP100, FAM110A, FAM153A, FAM185A, FAM20A, FANCG, FBXL4, FGF13, FGF14, FMN2, FNDC5, FNDC9, GIGYF1, GOLGA6L10, GOLGA8A, GPHN, GPR135, GPR137C, GPR161, GRM7, GSAP, GSDMB, H1-10, H1-3, H1-4, HDAC10, HELLS, HYDIN, ICA1, ICA1L, IFNLR1, IGDCC3, IPO5, KAT6A, KAT6B, KCND3, KDF1, KIFC2, KIN, KLHL41, KMT5B, KSR2, LATS1, LEFTY1, LEO1, LIN7A, LIN9, LINGO2, LNX2, LRP2BP, LRRK2, MAB21L4, MAP3K9, MAPKBP1, MATCAP1, MBD5, MBP, MCTS1, MED23, MEF2C, MET, MIB2, MKNK1, MOK, MPHOSPH9, MRNIP, MTERF2, MXD1, MXD4, MYNN, MYO5C, MZF1, N4BP2, N4BP2L1, NEGR1, NEIL1, NEUROD1, NHLRC2, NLGN1, NOXO1, NR1D1, NR1D2, NR2C1, NRG4, NSMAF, NTM, OSBP2, OSGEP, P3H3, PANX2, PARG, PARM1, PARP16, PCDH11Y, PCDHB11, PCDHB7, PCDHGB4, PDE10A, PER1, PIAS2, PIGL, PIGZ, PILRA, PKNOX2, PLAU, PLK5, PNISR, PPFIA4, PPP1R35, PPP2R2D, PRDM11, PTCHD4, PTGR3, PTPN4, PURB, RADIL, RAP1GAP2, RBM14, RFXAP, RGS7, RNF144A, RNLS, RORA, RORB, SARM1, SCAND3, SCX, SEC16A, SEC31B, SEL1L3, SEMA5B, SETBP1, SETD6, SETDB1, SHISA8, SLC12A8, SLC24A4, SLC25A34, SLC44A5, SLC45A1, SLX4, SOCS5, SOX15, SPDYE5, SPEG, SPEN, SPIDR, SPINK2, SPTB, SRRM4, SRSF1, SRSF11, SSH3, ST6GAL2, SUN1, SYBU, SYT14, TAFA2, TAS2R43, TCERG1, TCF4, TENM2, THSD7A, TIAM1, TMEM132E, TMOD1, TNFRSF25, TRERF1, TRIM7, TRIM9, TRIO, TRMT9B, TRPM3, TRRAP, TSHZ1, TSHZ3, TTC39C, TUBGCP6, UBA6, UBE2Q2, UIMC1, USP28, UST, VWDE, WDR19, WDR90, WDR97, WSCD2, XKR6, YPEL4, ZCCHC14, ZDBF2, ZDHHC18, ZIM2, ZNF10, ZNF132, ZNF136, ZNF148, ZNF180, ZNF251, ZNF292, ZNF324, ZNF337, ZNF33A, ZNF34, ZNF354B, ZNF362, ZNF385B, ZNF395, ZNF446, ZNF483, ZNF534, ZNF540, ZNF606, ZNF660, ZNF711, ZNF749, ZNF772, ZNF782, ZNF789, ZNF8, ZNG1E, ZSCAN26

Column: 13024_2025_806_MOESM2_ESM.xlsx-MAPT_PLS1--genes
Genes (226): ACAT2, ACOT13, ACTR1A, ADAP2, ADRA1B, ADRA2C, AGA, AGMAT, AHCY, AIMP2, AKAP8, AKR1C1, AKR1C3, AKR1C4, AKR7A2, AMZ1, ANGEL1, ANXA4, ARHGAP45, ARHGDIB, ATP6V1A, BAG2, BAMBI, BCAP31, BCL11B, BRMS1, C12orf76, C16orf95, CACYBP, CAPZA1, CCBE1, CD52, CD63, CDH6, CDHR1, CENPN, CENPP, CHP2, CHST15, CIDEA, CLPB, CMTM3, CNTN6, COL16A1, COX6A1, CPT1A, CREM, CYP51A1, DAD1, DCAF13, DHCR24, DHCR7, DHFR, DHRS3, DNAJC2, DRAM1, ECPAS, ELAC2, EPB41L4A, ETFB, FABP6, FAM162A, FAM229B, FCGBP, FDFT1, FDPS, FERMT1, FJX1, FKBP1B, FUCA2, GAL, GBA1, GBE1, GDE1, GGTA1, GLO1, GMFG, GNB4, GPATCH4, GRB10, GSKIP, GTPBP4, HBG1, HBQ1, HINT1, HLCS, HMOX1, HSBP1, HSPA8, IDI1, IFI6, IL3RA, IMPACT, ITGB1BP1, KCNMB2, KLHL29, KLK7, KYNU, LCP2, LDHA, LGALS8, LRATD2, LRMDA, LRRN2, MAPRE1, MBOAT1, ME1, MEAK7, MORN5, MOXD1, MPI, MRPL51, MRPS15, MRPS16, MRPS25, MRPS33, MRPS9, MS4A15, MSMO1, MSN, MYH10, NDUFA6, NDUFB3, NDUFB6, NIP7, NIPSNAP3A, NOP16, NPC2, NPHS1, OAZ1, OAZ2, OLFML3, OPN4, OPRK1, PCDH17, PDE11A, PDLIM7, PEBP4, PIGP, PIR, PLA2G7, PLEKHA4, PNPLA3, POMP, PPIAL4G, PPP1R18, PPP2R3C, PRDX4, PRELID3B, PSTPIP1, PTP4A1, QSOX1, QTMAN, RAB22A, RAB35, RAB3D, RER1, RESP18, RIT1, RNASET2, RREB1, RSPH14, RSU1, RTCA, RTN4RL2, RTRAF, SEM1, SERF2, SERPINB8, SFXN4, SH3BGRL3, SKAP2, SLC16A3, SLC17A8, SLC39A11, SLC7A6OS, SMIM10, SNN, SNRNP27, SOD1, SOX5, SPATA18, SPR, SQLE, SQOR, SSC4D, ST3GAL1, STARD3NL, STN1, SUGT1, TATDN3, TFDP2, TFRC, TG, THBS4, TLK1, TM9SF3, TMEM120A, TMEM141, TMEM182, TMEM230, TMTC1, TNFRSF21, TNIP2, TOMM22, TOMM34, TRIP12, TSLIG3A, TUSC2, TXNL4A, UBA52, UBXN8, UCHL1, UHMK1, UQCRFS1, UQCRQ, VAMP8, VAT1, VCL, VPS35, VSIG10L, WNT6, XTBD1, ZMPSTE24, ZSCAN5A, ZSWIM7

Column: 13024_2025_806_MOESM4_ESM.xlsx-TDP-43_pathology_enriched_genes-PLS1_genes_overlapped_with_TDP-43_pathology_related_genes
Genes (54): ATP2B4, B9D1, C11orf97, C1QL1, C1QL3, CLXN, CNN3, CNTN1, CPNE7, CREM, FAM171B, GABRA3, GABRA5, GABRB1, GLRA2, GNG2, GRIN3A, IL33, KCNG1, KIF21B, LRRC3B, LUZP2, MAPK3, MEIS3, MGST1, NKAIN3, PCED1B, PDGFRA, PEA15, PID1, PLAC9, PRKCD, PRR5, PTGER3, PTPRA, RAB27B, RAP2B, ROBO1, SCPEP1, SH3BGRL3, SH3RF1, SMARCD3, SULF2, SUMF1, TCEA3, TG, TMEFF2, TMEM200A, TUBB2A, TUBB8B, TXNL4A, UHMK1, WDR86, ZNF706

Column: 13024_2025_806_MOESM4_ESM.xlsx-TDP-43_pathology_enriched_genes-Unnamed_1
Genes (57): ANK1, ANKS6, ASB13, CACNB4, CADPS2, CCDC57, CCNB1IP1, CDH7, CKMT1B, COL5A1, DCBLD2, DENND1B, DMKN, EPB41, FBN1, FBXO32, FMN2, FNDC5, GGA2, GPATCH8, HPS1, HS3ST1, IFFO1, IFNLR1, JDP2, JMJD1C, LPCAT4, LRCH1, LZTS3, MAP3K6, MTCL1, NR3C1, OSBP2, OSBPL6, OVGP1, PIAS2, POU2F2, PRIM1, PTGR3, RMND5A, RORA, RPGR, RPS6KA3, SEC31B, SECISBP2, STARD5, SYCP2, SYT12, TMEM132E, TRANK1, TRPC3, TTC39B, UPP1, ZNF250, ZNF398, ZNF519, ZNF718

Column: 13024_2025_806_MOESM4_ESM.xlsx-TDP-43_pathology_enriched_genes-Unnamed_2
Genes (43): ADCYAP1R1, AK4, AKR7L, ARHGAP18, ARHGAP6, C12orf75, CD24, CFLAR, DAPL1, FERMT2, FNBP1L, GLRA2, GNG2, GNG4, GPC4, GRIA1, KLHL1, LOXL1, LUZP2, LYPD1, MAPK8IP1, NCAM1, NUPR1, PCDH15, PCOLCE2, PDLIM5, PEA15, PRKG1, PTPRA, PTPRR, RYR3, SCN9A, SEMA4A, SFMBT2, SLIT3, SMARCD3, TIMP2, TINCR, TMEM200A, TSPAN18, WDR1, WWC1, ZCCHC12

Column: 13024_2025_806_MOESM4_ESM.xlsx-TDP-43_pathology_enriched_genes-Unnamed_3
Genes (129): ADAM23, AFAP1L1, ANKRD24, ANKRD34C, ANO5, ARHGAP26, ARHGEF17, ARL5B, ASB13, ATRNL1, C1RL, C3orf18, CABP1, CAMKK2, CCDC39, CCNI, CDS1, CELF2, CHN1, CIT, CORO2A, DEPDC5, DMKN, EHD2, EIF4E1B, EIF5A2, ELAVL4, EPHX4, ETV6, FAM162B, FAM217B, FBLN7, FBXO32, FBXO33, FHL2, GABRA4, GABRG2, GFRA2, GK, GPR158, GPR161, GRIN2A, HIVEP2, HR, HS6ST1, IFFO1, ITPR1, JDP2, KALRN, KCNB1, KCNQ5, KCNS1, KITLG, KLF12, LRCH1, LUZP1, LYNX1, LYPD5, MAFB, MAPK10, MAST4, MAT2B, MCOLN1, MTCL1, NEFH, NGEF, NOVA1, NR3C1, NR3C2, NREP, NTN4, ONECUT2, OPN3, OR2L13, OSBPL1A, PAG1, PDP1, PLEKHA6, PNLDC1, POU6F2, PPM1A, PPM1L, PPP1CB, PPP3CA, PRAG1, PRSS16, PTGR3, RAB37, RARB, RASGRP2, RBFOX1, RBFOX3, RET, RFPL2, RGS6, RPH3A, RPS6KA3, SBNO1, SKIDA1, SLC20A1, SLC24A2, SLC39A14, SORL1, SRA1, SRPK1, SSX2IP, ST3GAL3, ST8SIA1, STAMBPL1, STARD5, STEAP2, STRN, STXBP5L, SUSD5, SYT12, TBC1D4, TCF7L2, TESPA1, TOX2, TRPM2, TUBGCP4, UBXN10, USP31, VSNL1, WDR33, ZBTB16, ZDHHC21, ZMAT4, ZNF25

Column: 13024_2025_806_MOESM4_ESM.xlsx-TDP-43_pathology_enriched_genes-Unnamed_4
Genes (85): ABTB3, ARHGAP29, ARK2C, BSDC1, CELF1, CELSR3, CFAP69, CNKSR2, COG3, COL5A1, DMKN, EML5, ETV6, FAM153A, FGF13, FMN2, FNDC5, GOLGA8A, GPR137C, GPR161, ICA1L, IFNLR1, IGDCC3, IPO5, LATS1, LEO1, LIN7A, LINGO2, LRRK2, MAP3K9, MATCAP1, MBP, MYNN, MYO5C, NLGN1, NRG4, NTM, OSBP2, PARM1, PCDH11Y, PIAS2, PILRA, PLK5, PNISR, PPFIA4, PPP2R2D, PTCHD4, PTGR3, PTPN4, RADIL, RGS7, RNF144A, RNLS, RORA, RORB, SEC16A, SEC31B, SEMA5B, SETD6, SLC12A8, SLC24A4, SLC44A5, SOCS5, SRSF11, ST6GAL2, SYBU, TAFA2, TCERG1, TENM2, TIAM1, TMEM132E, TMOD1, TRIM9, TRIO, TRPM3, TRRAP, TSHZ3, UIMC1, USP28, UST, WDR19, WSCD2, ZNF337, ZNF534, ZNG1E

Column: 13024_2025_806_MOESM4_ESM.xlsx-TDP-43_pathology_enriched_genes-Unnamed_5
Genes (51): ACAT2, ACTR1A, AIMP2, AMZ1, ANGEL1, BCL11B, C12orf76, CDH6, CDHR1, CIDEA, CPT1A, CREM, DHCR24, ECPAS, FABP6, FDFT1, GGTA1, GNB4, GRB10, HSPA8, IDI1, KCNMB2, LCP2, LDHA, MEAK7, MORN5, MOXD1, MSMO1, OAZ2, PDE11A, QSOX1, QTMAN, RTN4RL2, SERPINB8, SH3BGRL3, SKAP2, SLC17A8, SNN, SOD1, ST3GAL1, TATDN3, TFDP2, TG, THBS4, TMEM120A, TMEM182, TMEM230, TMTC1, TXNL4A, UCHL1, UHMK1

Column: 13024_2025_806_MOESM4_ESM.xlsx-TAU_pathology_enriched_genes-PLS1_genes_overlapped_with_TAU_pathology_related_genes
Genes (24): AP2B1, ATOX1, ATP2B4, C1orf50, CACNA1H, CNN3, DNAH5, DPYSL3, FAM171B, FBXO2, GABRB1, GTF2H5, KIF21B, KLK10, LSM4, ME1, NKAIN3, NSFL1C, RER1, RNF181, SNX7, TMEM208, TRAPPC2L, UBA52

Column: 13024_2025_806_MOESM4_ESM.xlsx-TAU_pathology_enriched_genes-Unnamed_1
Genes (31): ANK1, ASB13, BAK1, CACNB4, CUX1, DCBLD2, DENND1B, DIS3L2, DMKN, FBXO9, FMN2, GLIS1, HS3ST1, IGFALS, LRRC49, LYSMD4, MTPAP, NOXO1, NR3C1, NT5M, PIAS2, POU2F2, RBM14, SLC25A37, ST3GAL6, TAF1C, TAS2R14, TTC39B, URM1, XKR6, ZNF333

Column: 13024_2025_806_MOESM4_ESM.xlsx-TAU_pathology_enriched_genes-Unnamed_2
Genes (13): ADCYAP1R1, ALDH9A1, EDNRB, FERMT2, FNBP1L, GLUD2, GPC4, KLHL1, LRCH2, RPN2, RYR1, RYR3, TMEM100

Column: 13024_2025_806_MOESM4_ESM.xlsx-TAU_pathology_enriched_genes-Unnamed_3
Genes (45): ADAM22, AFAP1L1, ALDH1A3, ASB13, ATF4, CAMTA1, CCDC39, CD99L2, CDCA5, CHAF1A, CHML, CORO2A, CYRIB, DEPDC5, DMKN, EHD2, FASTKD5, FBLN7, GK, HACL1, HECA, HS6ST1, LTB, MAFB, MAP3K13, NOVA1, NR3C1, NT5M, NUDT22, ONECUT2, P2RX6, PKDCC, PLXDC1, PRMT7, RAB37, RABEPK, SLC25A32, SLCO4A1, ST3GAL3, UBE2D4, UBXN10, WFDC2, XKR6, ZBTB16, ZFHX2

Column: 13024_2025_806_MOESM4_ESM.xlsx-TAU_pathology_enriched_genes-Unnamed_4
Genes (41): ABTB3, ATAD5, BACH2, CDIN1, CELSR3, DLG5, DMKN, DPM3, ELL, FAM110A, FMN2, ICA1L, KIN, LEO1, MED23, NLGN1, NOXO1, PCDHB11, PCDHB7, PIAS2, RBM14, SLC24A4, SLC44A5, SPEN, SPINK2, TCF4, TIAM1, TRIM7, TRRAP, WDR19, XKR6, ZCCHC14, ZNF10, ZNF136, ZNF324, ZNF606, ZNF660, ZNF749, ZNF789, ZNF8, ZNG1E

Column: 13024_2025_806_MOESM4_ESM.xlsx-TAU_pathology_enriched_genes-Unnamed_5
Genes (38): AKR1C3, ANXA4, CLPB, DAD1, DHCR24, EPB41L4A, ETFB, FDFT1, GTPBP4, HLCS, HSPA8, LCP2, ME1, MOXD1, MPI, MRPL51, OAZ2, PDE11A, PIGP, PLA2G7, POMP, PPIAL4G, QSOX1, RER1, RESP18, SERPINB8, SLC39A11, SLC7A6OS, SNRNP27, SOD1, SOX5, TATDN3, TMEM141, UBA52, VCL, XTBD1, ZMPSTE24, ZSCAN5A
